Paper: PMC10359277
Source: Rummagene, which extracts columns of genes from supplementary tables. Genes are given as human symbols even where the study used another organism, and not in the table's order.

Column: 41467_2023_39863_MOESM4_ESM.xlsx-Supplementary_Figure_3c-Unnamed_1
Genes (15): RPS26 RPS18 RPS19 RPS27 FAU RPS28 ID1 RPS24 RPS16 RPS15 RPS23 RPS21 RPS20 RPS17 RPS29
